Gene lists read by software from the paper's tables and supplementary files (Rummagene). Names were converted to human gene symbols, whatever the organism studied; row order is not kept.

Genes (12): CD4 ITGB3 CD14 CD69 IL6ST CR1 CD80 KIT NCAM1 FUT4 CD38 CD40LG
Column: biomedicines-09-00505.nxml--Unnamed_2
Caption: expression of several surface molecules in the two macrophage subpopulations separated by density gradients. **Table 2**  Common surface marker expression on LDMs and HDMs *CD1aCD4CD14CD15CD25CD35CD38CD42bCD56CD61CD69CD80CD117CD130CD154

Genes (5): FCGR1A PTPRC CD63 CD86 CD40
Column: biomedicines-09-00505.nxml--CD_Denomination

Paper: PMC8147777
